Paper: PMC10824951
Source: Rummagene, which extracts columns of genes from supplementary tables. Genes are given as human symbols even where the study used another organism, and not in the table's order.

Column: fcell-12-1344039.nxml-TABLE_1-Type
Genes (12): SLC2A11, SLC2A12, SLC2A14, SLC2A2, SLC2A3, SLC2A4, SLC2A7, SLC5A10, SLC5A11, SLC5A2, SLC5A4, SLC5A9
